Source: Rummagene, which extracts columns of genes from supplementary tables. Genes are given as human symbols even where the study used another organism, and not in the table's order.

Genes (49): AKT1, AKT1S1, AKT2, AKT3, DDIT4, EIF4B, EIF4E, EIF4E1B, EIF4E2, EIF4EBP1, HIF1A, IGF1, INS, IRS1, MAPK1, MAPK3, MLST8, MTOR, PDPK1, PIK3CA, PIK3CB, PIK3CD, PIK3CG, PIK3R1, PIK3R2, PIK3R3, PIK3R5, PTEN, RHEB, RICTOR, RPS6, RPS6KA1, RPS6KA2, RPS6KA3, RPS6KA6, RPS6KB1, RPS6KB2, RPTOR, RRAGA, RRAGB, RRAGC, RRAGD, TNF, TSC1, TSC2, ULK1, ULK2, ULK3, VEGFA
Column: DataSheet1.XLS-Supporting_Figure_1-Unnamed_2
Caption: also find the same motif. Details of collected motifs are represented in Supporting Figure **1**  Transcription-factor (TF) binding motifs in the mTOR pathway identified in human (A) and mouse (B) orthologous datasets. The intensity of the blue color reflects frequency of motif occurrence per gene. The colors above transcription-factor names point to those supportive programs (Cscan, LocaMo, TransFind, and TRAP), which also identified a motif after it was detected by the five main programs (MEME_Chip, PASTAA, Pscan, TFM-Explorer, and XXmotif). Transcription factors were sorted according to the sum of occurrences in the whole data set. The red horizontal line in the human-case results highlights 24 genes with average number of motifs per gene higher than 26 (Gene threshold, Gene_TH), and the vertical red line shows the top-24 transcription factors (TF_TH) identified as the most significant in our study. Sub-table (B) shows mouse transcription factors and genes in the same order with the human ones and extended red lines from human data in order to depict similarities between two species. Sub-table (C) includes description of transcription factors and estimated positions of their motifs in human promoters based on the results of the five main programs (MEME_Chip, PASTAA, Pscan, TFM-Explorer, and XXmotif) and asterisks point to human-mouse orthologous TFs  Click here for additional data file

Genes (19): ARNT, ATP6AP1, E2F1, EGR1, EGR3, EGR4, ELK1, ESR1, KLF4, KLF9, MEF2A, NHLH1, PATZ1, PLAG1, TBP, TFAP2A, UBP1, USF1, ZFX
Column: DataSheet1.XLS-Supporting_Figure_1-Unnamed_69

Paper: PMC4206986
